Paper: PMC8458940
Source: Rummagene, which extracts columns of genes from supplementary tables. Genes are given as human symbols even where the study used another organism, and not in the table's order.

Column: fcell-09-715027.nxml--Id
Caption: a seven-gene model (CLK1, DDX39A, EEF2, ELAC1, NKRF, POP7, and SMN1), as shown in **Table 2**  The seven selected RNA binding proteinsCLK1DDX39AEEF2ELAC1NKRFPOP7SMN1
Genes (7): CLK1 DDX39A EEF2 ELAC1 NKRF POP7 SMN1
